Paper: PMC7472957
Gene lists read by software from the paper's tables and supplementary files (Rummagene). Names were converted to human gene symbols, whatever the organism studied; row order is not kept.

Column: fnins-14-00892.nxml--Subtype
Caption: manifestations of the polyQ autosomal dominant SCAs outlined in this review is provided in **Table 1**  Summary of the common autosomal dominant spinocerebellar ataxias with polyglutamine chainSCA1SCA2SCA3SCA6SCA7SCA17
Genes (5): ATXN1 ATXN3 ATXN7 CACNA1A TBP

Column: fnins-14-00892.nxml--Gene_location
Genes (6): ATXN1 ATXN2 ATXN3 ATXN7 CACNA1A TBP
